Paper: PMC3405560
Gene lists read by software from the paper's tables and supplementary files (Rummagene). Names were converted to human gene symbols, whatever the organism studied; row order is not kept.

Column: APS2012-304317.nxml--Gene
Caption: and <0.5 compared to untreated cells was only found in case of 44 genes (**Table 6**)  Summary of genes with significantly changed expression (>1.7, <0.5) from 1308 genes in total within gene expression analysis using topic-defined PIQOR skin microarray (Miltenyi Biotech, Cologne, Germany) from NHDF after treatment with polysaccharides of Hp4 (10 μg/mL) compared to an untreated control (=1) for 24 h(SD %)MiscellaneousLOC387763C9ORF16ACTG2GJB6Cell adhesion and extracellular matrixHSPG2L1CAMFGF11PTK7FATSPARCL1MMP7MetabolismNNMTCA12_2SLC20A1MDH1CFTRGLUT1PEG1-MESTCYP3A7AFMReceptor signalingNRP1INHBCCD16ZAP70TranscriptionEXOSC10HOXD10SRRM2MAZANKRD11MRPL28C-FOSInflammation, stress, and DNA repairSOD2CMTM7CXCL1IKBEFEN1BGLAPMUTYHBTF2P44IKBASERPIN 1XBP1HSP90B1POLHIL17A
Genes (34): POLH, NFKBIA, GTF2H2, ZAP70, ACTG2, EXOSC10, IL17A, NNMT, CMTM7, HSPG2, SPARCL1, INHBC, GJB6, HSP90B1, ANKRD11, FEN1, CXCL1, MMP7, SRRM2, MDH1, FGF11, XBP1, NRP1, FOS, NFKBIE, MRPL28, MAZ, SOD2, SLC20A1, BGLAP, HOXD10, PTK7, MUTYH, L1CAM
